Paper: PMC11780320 (part 12 of 15)
Source: Rummagene, which extracts columns of genes from supplementary tables. Genes are given as human symbols even where the study used another organism, and not in the table's order.

Column: ALZ-21-e14375-s003.xlsx-modules_PDD-M4_Mitochondrial_Synaptic
Genes (445): ABCA3 ABCB10 ABCB7 ABCB8 ABCC8 ABHD17C ACSF3 ACSL1 ACSL6 ACVR1B ADCY1 ADCY2 ADCYAP1 ADGRA1 ADGRB3 ADGRL2 AGAP2 AGAP3 AGK AGPAT3 AHDC1 AJAP1 AK4 ANAPC7 ANKIB1 ANKLE2 ANKRD24 ANTXR1 APOO ARF4 ARHGAP21 ARHGAP23 ARHGAP39 ARHGEF2 ARHGEF4 ARMC1 ARVCF ASAP2 ASB1 ASDURF ASIC1 ATAD3A ATG101 ATG9A ATP1B2 ATP5F1B ATP9A ATXN1 B3GAT3 BAG6 BCAS3 BCKDK BCO2 BCS1L BLTP2 BMPER BNIP1 BRAF BRSK2 C2CD2L C2CD4C CACNA2D2 CACNB3 CACNG2 CADM2 CAMLG CBARP CCDC136 CCDC177 CCDC92 CD151 CDH10 CDK14 CDK16 CDS1 CHRD CLASP2 CLIP3 CLPB CLSTN3 CNIH3 CNOT11 COA3 COL4A2 COQ10A COQ9 CORO2B CPT1A CRHBP CRKL CSMD1 CTNND1 CYC1 DAGLA DAP3 DCAKD DCXR DDX41 DHCR24 DHRS7B DIRAS1 DLG4 DLGAP2 DLGAP3 DMWD DMXL2 DNAJB1 DNAJB2 DNAJC16 DNAJC30 DOCK3 DPH2 DPM3 DTNA ECSIT EFR3B EHHADH ELMOD2 ELP5 EMC1 EMC10 EMC7 EML5 ENTPD3 EPHB6 EPHX4 ERMP1 ETHE1 FAF2 FAM120C FAM177A1 FAM234B FAM50A FAM81A FASTKD5 FBLL1 FHIP1B FKBP8 FRMD4A FXR2 FXYD6 GARNL3 GATB GBA1 GBA2 GDAP1 GGA2 GGCX GGT7 GK GNA12 GNAI2 GNAQ GNAZ GPR37 GPSM1 GRIP1 GRK3 GRM1 GRM2 GUCY1A2 HAX1 HECW1 HECW2 HNRNPH2 HNRNPH3 HRAS HTRA2 IDH3G IDUA IGLON5 IGSF3 IGSF8 IGSF9B IL1RAPL1 INF2 INSR IPO13 IQSEC2 IRS2 ITGB5 ITM2C ITPKA KCNA2 KDELR1 KDM8 KIAA0232 KIFC2 KIRREL3 KLHL26 KNDC1 KNG1 KRAS KSR1 KSR2 L1CAM L2HGDH LAMB2 LARP6 LBR LEMD3 LINGO1 LMTK3 LNPEP LONP2 LRATD2 LRFN5 LTBP3 LYRM1 LZTS3 MALSU1 MAP2K7 MAPK7 MARCHF5 MARS2 MAST3 MATK MDN1 METTL13 MFF MFN2 MICU3 MIEF1 MLF2 MOGS MRI1 MRPL14 MRPL18 MRPL38 MRS2 MT-CO2 MT-ND3 MTHFS MVP NCLN NDRG1 NDRG4 NDUFA12 NDUFA13 NDUFA2 NDUFAF3 NDUFB7 NDUFS1 NDUFS3 NEGR1 NEURL1 NFU1 NFX1 NGEF NID1 NINJ2 NLGN2 NLGN4X NRXN2 NSMF NUAK1 NUP210 OGDH OLFM3 PAM PANK2 PCDH7 PCDH9 PCDHAC2 PCYT1A PDK1 PDLIM7 PEX12 PEX2 PGAM5 PGBD5 PGRMC1 PGRMC2 PHACTR1 PHB1 PHB2 PHF24 PHKA1 PI4KA PIGK PIP4P2 PITPNC1 PKP4 PLA2G6 PLCD1 PLEKHB1 PLEKHG5 PLLP PLTP PLXNA2 PMM1 PMPCB PMVK PNKD PNPLA6 PON2 POR PPP1R16A PPP1R37 PPP1R3E PPP1R3F PPP4R4 PPTC7 PREB PRICKLE2 PRKAA1 PRKAA2 PRNP PRRT1 PSMC6 PTPRT RAB14 RAB28 RAB33A RAB37 RAB4B RAP1A RAP2C RASGRP2 RBM12B RBMS1 RDH14 REEP1 RFTN2 RIMS1 RMND1 RNF123 RNF31 ROGDI RPF2 RPL11 RPS14 RPS8 RUFY3 SCAMP3 SCN1B SCN2B SDHA SEPTIN8 SERAC1 SFXN3 SGPL1 SGPP1 SH2D5 SHANK1 SHANK3 SIPA1L2 SIRT3 SIRT5 SLC12A5 SLC19A1 SLC1A1 SLC25A13 SLC25A46 SLC27A1 SLC27A4 SLC2A3 SLC31A1 SLC38A3 SLC6A7 SLC7A5 SLC8A2 SLITRK3 SNAP47 SNRK SORL1 SPIRE2 SPOCK2 SPTBN4 SRC SSBP1 SSH2 STAC2 STARD3NL STT3A STX12 STX2 STXBP3 SUGP2 SUMO1 SUN1 SUN2 SURF1 SV2A SV2B SVOP SYN3 SYNGR3 SYT12 SYT17 SYT3 SYVN1 SZT2 TAB3 TAOK1 TAOK2 TAPT1 TBC1D10A TBC1D10B TCF25 TECPR1 TENM4 TESC TFB1M TFIP11 TIMM21 TIMMDC1 TLE3 TM9SF4 TMCC3 TMEM151A TMEM175 TMEM222 TMEM266 TMEM59L TMEM63B TMEM63C TMT1B TNS3 TRA2A TRA2B TRIM3 TSC2 TSPAN7 TUBB1 TUBB2A TUBB2B TUBB3 TUBG2 TXNRD2 UQCC3 UQCC4 UQCRC1 UQCRH USP31 USP46 VAC14 VMA22 VPS13D VPS4A VPS51 VTI1A WDR37 WNK2 ZNF365

Column: ALZ-21-e14375-s003.xlsx-modules_PDD-M5_Ubiquitin_proteasome_system
Genes (180): AASDHPPT ABCB1 ABCB6 ACAA1 ACOT1 ACOX3 ACSS3 ADO ADPGK ANKRD34A AP3M2 APPL1 APRT AQR ARPC4 ARSA ASMTL ATP6V1B2 BCAN BCAT1 BCKDHA C11orf68 C3orf38 CA8 CAPN1 CBLN2 CD2BP2 CELSR2 CIAO1 CKMT2 CLUH CNTN1 CNTN6 COPS8 CPN2 CPNE6 CPNE9 CPSF1 CRAT CRMP1 CRYZL1 CTBS CTSA DENND4C DHX15 DLG3 DNPH1 DUT DYSF ECI1 EIF3E EIF4A1 EIF6 ELAVL1 ELAVL4 EML3 ENTPD2 EPS8L2 ERCC4 FAHD2A FBXO2 FBXO22 FCGR1A FCHSD2 FGFR3 FHL3 FLRT2 FUT8 FYN G6PD GALE GALT GAR1 GGT5 GMPPA GMPPB GSN GSS GTF2A2 HABP4 HACD3 HPRT1 IARS1 IBA57 ICAM1 ILF2 ISLR2 ISYNA1 ITGB2 KCMF1 KCTD12 KLHL42 LRG1 MAGI2 MAN2C1 MAP1S MAP2K4 MAT2B MB21D2 METTL26 MGMT MPG MRPL50 MSH6 MTMR3 MVD NADK2 NADSYN1 NAPRT NCOA5 NIBAN2 NIF3L1 NOP16 NPTX2 NT5C2 NT5E NUDT2 NUDT6 NXF1 OMG OPLAH OSGEP OXR1 PAXX PDCD4 PDPR PGAP4 PIK3IP1 PIP5KL1 PITPNA PKN1 PLCD3 PLCG2 PLD1 PRMT2 PRMT9 PRODH PRPF8 PRPSAP1 PRPSAP2 PSMA5 PSMB10 PSMB4 PSMB5 PSMB6 PSMB8 PTPRF QTRT1 RALY RBBP7 RPS28 RPSA RPTOR SARDH SCLY SEPHS1 SETD3 SH3BGRL3 SIAE SLC30A1 SMARCB1 SNRNP200 SRSF5 TAF15 TANGO2 TARDBP TECPR2 THTPA TNR TOLLIP TYMP UBA3 UBE2B VPS13B VPS45 VTA1 WIPF2 YOD1 ZER1 ZFYVE21

Column: ALZ-21-e14375-s003.xlsx-modules_PDD-M6_Protein_binding
Genes (597): AARS1 ABCF1 ABCF2 ABHD17B ABL1 ABRAXAS2 ACADM ACADSB ACAT1 ACBD7 ACLY ACTB ACTR1A ADAM9 ADCY8 ADD2 ADRM1 AFF4 AGO2 AIFM3 AIMP1 AKAP12 AKAP17A AKAP6 AKT3 AKTIP ALDH5A1 AMOT ANK3 ANKRD29 APC APOD APPL2 ARGLU1 ARHGAP25 ARHGAP45 ARHGEF6 ARL2 ATN1 ATP11A ATP1A2 ATP5F1E ATP6V1E1 ATP6V1G1 ATRN ATXN2 BABAM1 BCAP31 BCAS1 BHMT BLOC1S4 BMP2K BOD1L1 BOLA3 BRAP BRD2 BRD4 BRD8 BSG BTBD8 BTD BUD31 C18orf32 C1orf52 C7orf25 C8orf82 CALR CAMSAP2 CASC3 CAVIN2 CAVIN3 CBX3 CBX5 CCDC6 CCDC91 CCNYL1 CCSAP CD63 CDC40 CDC42 CDKN2AIP CEP97 CFAP36 CGREF1 CHGA CHMP4B CLDN10 CLDND1 CLIP1 CLIP4 CLU CMC1 CMC4 CMPK1 CNOT12 CNTNAP1 COA4 COBLL1 COLGALT2 COMMD6 COPB2 COPS3 COPS5 CORO1C COTL1 COX17 CPLX1 CPLX2 CPSF3 CRACD CROT CTHRC1 CTTNBP2 CTTNBP2NL CWC27 DAAM1 DDX39B DEGS1 DGUOK DHX38 DIDO1 DIP2C DLGAP4 DNAJC12 DNAJC7 DNAL1 DNM1 DOCK11 DOCK9 DPP7 DTNBP1 DYNC1I1 DYNLRB1 ECHS1 EEIG2 EGFR EIF2S2 EIF3G EIF4B EIF4G1 EIF4H EIF5B ELAC1 ELAPOR2 ELP4 EMILIN1 ENTPD5 EPB41 EPB42 EPN3 EPRS1 EPS15 EPS15L1 ERBB4 ERH ERICH3 ERICH5 ERO1B ETFRF1 ETNK1 EWSR1 F10 FAM110B FAM120A FAM13A FAM13C FAM169A FAM185A FAS FDXR FECH FEM1B FGF2 FIS1 FKBP15 FKBP1B FKBP2 FKBP5 FMC1 FYCO1 GABARAP GABARAPL1 GALNS GAREM1 GART GAS6 GATAD2B GCFC2 GCSH GFER GID8 GLCCI1 GLUD2 GNAI3 GNPNAT1 GOLGA3 GOLGA4 GOLGA5 GOLM1 GPATCH8 GPS2 GRK6 GSTCD GTF2F1 GYPC H4C1 HBD HBS1L HDAC2 HIRIP3 HLA-DRB1 HLTF HMG20A HMGN1 HMGN4 HNRNPK HNRNPR HPCAL4 HSPA4L HTATSF1 HVCN1 IDE IFI27L2 IFT74 IFT81 IKBKG IL6ST INPP5A ITCH JAKMIP2 JAM3 JPT1 JUNB KANK1 KAT8 KCND2 KCNH1 KHDRBS1 KIF5A KLC1 KMT2A LARP7 LASP1 LDHB LGI2 LGI3 LIAS LIMA1 LIMS1 LIN7B LMBRD1 LRRC59 LUZP1 MAGI1 MAGOH MAL2 MAN1A1 MAP1A MAP1B MAP1LC3A MAP3K4 MAP6 MAPK11 MAPRE2 MARCKSL1 MAST4 MECP2 MEGF9 METAP2 MICALL2 MIOS MIX23 MOB3A MOCS2 MOG MRAS MRPL22 MSTO1 MTDH MTPAP MTPN MXRA7 MYDGF MYG1 MYH7B MYH9 MYO18A MYO9B N4BP1 NAP1L5 NAPB NAPG NAV1 NAV3 NCOR2 NDEL1 NDRG4 NDUFA11 NDUFAF2 NDUFAF5 NEBL NELFA NEMF NF2 NID2 NIFK NIT2 NME3 NMNAT1 NMT1 NOAZFP NOL9 NOLC1 NOPCHAP1 NOTCH2 NOVA2 NPM1 NRBF2 NRCAM NT5C1A NUCB1 NUCKS1 NUDC NUDCD2 NUDT16L1 NUFIP2 NUP214 NUP50 NUP62 OPALIN OPCML OS9 OSBPL2 OXNAD1 PABPC1 PAFAH1B1 PAG1 PAIP2 PAK1 PAK1IP1 PALM PALM2AKAP2 PALS1 PARG PCF11 PCNP PCP4 PCSK1 PDAP1 PDCD10 PDCL3 PDS5B PDZD8 PEAK1 PECAM1 PEX19 PFAS PFDN2 PHACTR2 PHAX PHF14 PHF2 PHIP PHLDA3 PHYH PIK3R1 PLCB1 PLEKHM3 PLOD3 PLS1 PNISR PNN POGZ POLR1C POLR2M POLR3A POM121C POTEI POTEJ PPFIA2 PPIA PPIG PPIL3 PPM1G PPP1R10 PPP1R1A PPP2R1B PPP3CC PPP4R2 PREPL PRKACA PRKCB PRPF19 PRPF38B PRPS1 PRRC2A PRRC2C PRXL2B PSMB3 PSMD5 PSMD6 PTGES2 PTPDC1 PTS PVALB RAB10 RAB11B RAB1B RAB23 RAB2A RAB6B RABEP1 RABGAP1 RABL6 RAC1 RAD23A RAE1 RALA RALB RANGAP1 RARS1 RASSF8 RBBP6 RBM24 RBM25 RBM8A REEP5 RELL1 REPIN1 RERE RETREG2 RFX5 RHOC RIF1 RIMOC1 RMC1 RNF214 RNMT ROCK2 RPGR RPL23 RPL26 RPL37 RPS21 RPS5 RPS6KB1 RSF1 RSL1D1 RTF1 RTN1 RTRAF RUFY3 S100A8 SALL2 SARM1 SAXO6 SCAF4 SCG2 SDC2 SDC4 SDF4 SECISBP2 SELENOS SEPTIN4 SEPTIN9 SERF2 SERGEF SFSWAP SGCE SGIP1 SH3BGRL2 SHFL SHISA4 SHOC2 SIPA1L3 SKP1 SLAIN1 SLC16A1 SLC24A2 SLC25A40 SLC29A2 SLC2A6 SLC43A3 SLC6A12 SLITRK1 SLITRK4 SLK SLTM SMAP1 SMARCC2 SMARCE1 SMC2 SNCB SNCG SNX5 SOD1 SPAG7 SPAG9 SPARCL1 SPATA33 SPECC1 SPP1 SPTBN1 SRRM1 SRSF6 SSR3 STAM2 STK4 STRAP STUM STX3 STX4 SUB1 SUMO2 SUMO3 SUPT6H SUSD5 SYN1 SYNCRIP SYNGR2 SYT11 TAOK3 TASOR TBCA TCEAL1 TCEAL2 TCEAL3 TCEAL4 TCEAL5 TCOF1 TCP1 TDRD3 TDRD7 TEX2 THG1L THRAP3 TIAM2 TMCC1 TMCC2 TMCO1 TMEM132A TMEM132C TMEM165 TMEM186 TMEM59 TMEM9B TMF1 TMOD2 TMSB4X TMUB2 TOP1 TOX TP53BP1 TPK1 TRAPPC2L TRIM47 TRPV2 TSG101 TSPAN3 TSPYL4 TTC1 TTC5 TUBA4B TUBB8 TUBGCP4 TXLNA TXN TXN2 U2SURP UBAP1 UBAP2 UBE2J1 UBQLN4 UBXN4 UPF3B UQCC1 USP15 USP54 USP8 VAMP8 VAPA VAPB VDAC2 VSNL1 WBP4 WDR20 WDR48 WDR59 WDR70 XK XRCC1 XRCC4 XYLB YWHAE YWHAG ZC3H15 ZNF598

Column: ALZ-21-e14375-s003.xlsx-modules_PDD-M7_Mitochondrial
Genes (793): ABCC4 ABCD2 ABHD12 ABTB3 ACAD9 ADAM23 ADAR ADCY5 ADCY9 ADD1 ADD3 ADGRB2 ADGRL1 ADORA1 ADRA1B AFTPH AGPAT5 AHCTF1 AIDA AIFM1 AKAP1 AKAP11 AKAP13 AKAP5 AKAP9 ALG5 AMT ANK2 ANKMY2 ANKRD40 ANKS1B ANO10 ANO3 AP2B1 APLP2 APOOL APP ARC ARFGAP1 ARFGAP2 ARHGAP26 ARHGEF17 ARMC6 AS3MT ASCC3 ASPNAT ATG13 ATG14 ATP1A1 ATP1A3 ATP1B3 ATP5MC1 ATP5MJ ATP5PB ATP5PD ATP5PF ATP5PO ATP6AP1 ATP6AP2 ATRNL1 ATRX AURKAIP1 BAG5 BASP1 BAZ1B BBS4 BCAP29 BCL2L13 BECN1 BET1 BICD1 BIRC2 BLTP1 BLTP3A BLTP3B BPTF BSDC1 C1QBP C1orf21 C2orf69 CA4 CACNG8 CADPS2 CALCOCO1 CAMK2A CAMK2B CAMK2D CAMK2G CAMSAP1 CANX CAP2 CAPRIN2 CARTPT CASD1 CASKIN1 CCDC127 CCDC186 CCDC47 CCDC90B CCP110 CD46 CDC23 CDC27 CDC42BPB CDC50A CDC73 CDH19 CDH6 CDH7 CDH9 CDIP1 CDS2 CELF1 CELF2 CEMIP2 CEND1 CHCHD4 CHCHD6 CHD2 CHD5 CHD6 CHGB CHN2 CHRM1 CHRM3 CIAO3 CISD1 CISD2 CIT CKAP4 CLCC1 CLGN CLPTM1 CLPTM1L CLPX CLSTN2 CLTA CLTB CLVS1 CNOT10 COA1 COG1 COG3 COQ3 COQ8A CORO7 COX19 COX20 COX4I1 COX5B COX6C COX7A1 COX7A2L COX7B COX7C COXFA4 CPLX3 CPNE7 CRELD2 CRLF3 CRNKL1 CTDP1 CTR9 CUEDC2 CXADR CYB561 CYB5B CYP4X1 DAB2IP DBT DCAF8 DCX DDA1 DENND4A DGKE DGKI DHODH DHRS7 DHTKD1 DHX36 DIAPH1 DIP2A DIPK1A DIXDC1 DLD DLGAP1 DMAC2L DMXL1 DNAJA1 DNAJA2 DNAJA3 DNAJA4 DNAJB11 DNAJB12 DNAJB14 DNAJB4 DNAJC19 DNAJC3 DPCD DSTYK DYNC1LI1 DZIP3 EDNRB EEF1A2 EIF2A EIF2AK4 EIF2B2 EIF3D EIF4ENIF1 EIF4G3 EIF5A2 ELAPOR1 ELAVL2 ELMOD1 EMC4 ENTPD6 EPB41L1 EPG5 EPHA7 EPHB1 ERC2 ERGIC3 ERLIN1 ERLIN2 EXOC1 EXOC6B F8A1 FAF1 FAIM2 FAM114A2 FAM219A FAR1 FASTKD2 FASTKD4 FAT3 FBL FBXL17 FBXW11 FGD4 FH FHL2 FKRP FLII FLOT2 FLVCR1 FNDC3A FOXJ3 FTL GABRA3 GABRA5 GABRB2 GABRD GAP43 GCC2 GCLM GHITM GIGYF1 GIGYF2 GJB1 GLCE GLRA3 GLS GNG11 GNG2 GNG3 GNG5 GNPAT GOLGB1 GOLPH3 GOPC GPC4 GPM6A GPM6B GPR158 GPRASP2 GPRIN1 GRAMD1C GRIA4 GRSF1 GTF3C3 GUF1 H1-0 H1-3 H2AX HADHB HCCS HCN1 HCN3 HDHD2 HEATR5B HERC2 HM13 HNRNPU HOOK1 HOPX HPCAL1 HSD11B1 HSPA12A HYOU1 IARS2 ICA1 ICA1L IDS IFIT5 IFT122 IFT140 IGF2R IGHMBP2 IQSEC3 IRS1 ISCA1 ISCU ITGB8 ITPR2 ITSN1 ITSN2 JMJD6 JPH1 JTB KALRN KCNA1 KCNB1 KCNC2 KCNIP4 KCNMA1 KCNQ5 KCTD8 KHDRBS2 KIAA0319L KIAA1671 KIDINS220 KIF3A KIF3B KIF3C KIFAP3 KLHL11 KPNA1 LAMTOR5 LDAH LEMD2 LETM1 LIN7C LIPE LMBR1 LMBRD2 LMTK2 LNPK LOC102724023 LPIN1 LPIN2 LRCH2 LRIG1 LRPAP1 LRPPRC LRRC49 LRRN1 LRTM2 LSAMP LSM14B LUC7L LYRM7 LYST MACROH2A2 MADD MAGED1 MAN2A1 MAN2B1 MAOA MAP2 MAP4 MAP9 MAST1 MBP MCCC1 MCF2L MCTP1 ME1 METTL14 METTL5 MFN1 MFSD6 MGARP MGST1 MIA2 MIA3 MIB1 MICOS13 MIF MIMS1 MIMS2 MINDY1 MKRN1 MKRN2 MLEC MLLT11 MPP3 MPP7 MRM3 MRPL1 MRPL11 MRPL12 MRPL15 MRPL21 MRPL30 MRPL32 MRPL34 MRPL39 MRPL40 MRPL41 MRPL45 MRPL47 MRPL49 MRPL54 MRPL58 MRPS10 MRPS11 MRPS2 MRPS23 MRPS35 MRPS9 MRTFB MTCH2 MTRF1L MTUS2 MUL1 MXRA7 MYEF2 MYH10 MYL6B MYT1L NAPA NBAS NCOR1 NCS1 NDC1 NDUFA10 NDUFA3 NDUFA5 NDUFA7 NDUFA8 NDUFAB1 NDUFAF4 NDUFAF6 NDUFB1 NDUFB11 NDUFB3 NDUFB5 NDUFB6 NDUFB8 NDUFB9 NDUFC2 NDUFS4 NDUFS6 NDUFS8 NDUFV2 NDUFV3 NECAP1 NEK1 NEK4 NFXL1 NHP2 NKRF NMD3 NMNAT2 NNT NOP58 NOSTRIN NSD3 NSDHL NSFL1C NSG1 NSG2 NTN1 NUBP1 NUBPL NUCB2 NUMA1 NUP155 OPTN ORMDL2 OSBPL3 OSBPL8 OXA1L OXCT1 PACSIN2 PAK5 PALM3 PARS2 PAXBP1 PCCB PCLO PCP4L1 PCYOX1 PDHB PDHX PDK2 PDK3 PDZD2 PEG3 PELO PET117 PEX14 PIEZO1 PIGBOS1 PKIA PKNOX2 PLA2G12A PLCL2 PLEKHA2 PLEKHO1 PLEKHO2 PNMA2 PNPLA7 POLR2A PPFIBP1 PPL PPM1E PPP1R14A PPP1R9A PPP1R9B PPP2R5E PPP3CA PRKACB PRKAR1B PRKCA PRKCE PRKCI PRKG2 PRP4K PRRC2B PRRT2 PRUNE1 PRUNE2 PRXL2A PSD PSD2 PSD3 PSMC4 PTCD1 PTDSS1 PTGR3 PTMS PTPN1 PTPN13 PTPRM PTRH2 PURG PYCR2 PYURF QSOX1 R3HDM2 RAB11FIP5 RAB12 RAB24 RAB27B RAB39A RAB39B RAB3A RABEP2 RABGAP1L RABGGTA RAD50 RALGAPA1 RALGPS1 RANBP2 RARS2 RB1CC1 RBBP4 RDH11 RGL2 RGS7 RHOT2 RIC3 RIMS4 RNF157 RNF170 RNF175 RPL13 RPL13A RPL17 RPL18 RPL18A RPL21 RPL23A RPL28 RPL29 RPL3 RPL35A RPL36A RPL37A RPL4 RPL6 RPL7 RPL9 RPLP0 RPLP2 RPS23 RPS24 RPS27 RPS3A RPS6 RTF2 RTN3 RUFY1 RUSC1 S1PR1 SACS SARAF SATB2 SCAF1 SCAMP1 SCAPER SCARB2 SCD5 SCN1A SCN2A SCN4B SDF2 SDF2L1 SEC62 SEC63 SEL1L SEMA4A SEMA4C SENP8 SEPTIN3 SEZ6L2 SFXN1 SGIP1 SH3GL2 SLC12A6 SLC15A2 SLC16A7 SLC17A5 SLC17A6 SLC1A4 SLC20A2 SLC22A23 SLC25A24 SLC25A44 SLC25A5 SLC30A9 SLC33A1 SLC35F6 SLC38A10 SLC38A2 SLC39A10 SLC39A6 SLC39A7 SLC43A2 SLC45A1 SLC4A1AP SLC6A11 SLC6A15 SLC7A14 SLC7A8 SLC8A1 SLC8A3 SLITRK5 SMAP2 SMCR8 SMIM20 SNN SNX32 SON SPART SPATA2 SPCS1 SPCS2 SPHKAP SPON1 SPRED1 SRGAP1 SRPK1 SRPRB SRSF4 SSH1 SSH3 STAT3 STING1 STK11 STMN3 STRBP STX17 STX18 STX1A STX1B SUCLA2 SUCLG1 SWAP70 SYAP1 SYMPK SYS1 SYT1 SYT4 SYT5 TBC1D14 TBC1D24 TBC1D4 TBC1D7 TCEAL6 TDRKH TECR TESPA1 TFCP2 TGOLN2 THOC3 TIMM10 TIMM17B TIMM44 TIMM8A TIMM9 TM9SF2 TM9SF3 TMED10 TMED2 TMEM106B TMEM126A TMEM161B TMEM181 TMEM192 TMEM35A TMEM87A TMEM94 TMX1 TMX3 TMX4 TOM1 TOMM20 TOMM70 TP53I11 TPBG TPD52L1 TRAF2 TRAF3 TRAPPC11 TRAPPC14 TRIM26 TRIO TRIP11 TRPM2 TRUB1 TUBA1C TUBA8 UBE2Q1 UBE3B UBL4A UBR7 UFL1 UNC13C UQCC2 UQCC6 UQCRB UQCRFS1 UQCRQ USE1 USP33 USP48 VARS2 VAV2 VCPIP1 VDAC1 VDAC3 VIP VMP1 VPS26B VPS37A VPS41 VSTM2A VWC2 VWC2L WAPL WARS2 WASF1 WDR53 WWOX XPNPEP3 YTHDF1 YWHAH YY1 ZBTB16 ZC3H11A ZC3H7A ZCCHC17 ZFPL1 ZFYVE1 ZFYVE16 ZFYVE9 ZMPSTE24 ZMYM2 ZNF326 ZNF638 ZZEF1

Column: ALZ-21-e14375-s003.xlsx-modules_PDD-M8_Metabolism_Translation
Genes (288): ACACA ACOT8 ACP2 ACSS2 ACTR3 AGFG1 AGTPBP1 ALDH2 ALG1 ALS2 ANAPC5 ANKFY1 ARCN1 ARHGAP1 ARHGAP35 ARHGEF37 ARL6IP5 ARMC8 ARMCX3 ATG2B ATG3 ATP6V1H AZI2 BBS2 BIRC6 BLOC1S1 BRINP1 C1orf53 CAD CAMKK1 CBL CCDC22 CCZ1B CDC16 CDKN2C CDR2L CERS2 CFAP20 CHP1 CLNS1A CNNM3 CNTNAP4 COMMD9 COMT CPVL CRTAC1 CSNK2A1 CSTF2 CTNNB1 CTPS1 CUL9 D2HGDH DARS1 DCLK1 DCTN4 DDHD2 DDN DENND4B DENND5B DES DHCR7 DHX9 DIS3 DNAJC13 DOCK4 DOHH DRG2 DYNC1H1 ECPAS EEFSEC EHD1 EHD4 EIF2B5 EIF3K EIF4A2 ELP1 ELP3 ELP6 EPHB2 EPM2AIP1 ERP44 EXOC3 EXOC8 FASN FBXO44 FCSK FDX2 FERRY3 FIP1L1 FLCN FMN1 GFOD1 GHDC GIPC1 GNL1 GPAT4 GSPT2 GTPBP1 GTPBP4 HACE1 HACL2 HAPLN3 HDHD5 HECTD1 HECTD4 HGH1 HIF1AN HNRNPA1 HNRNPC HNRNPF HTT HUWE1 IFIT1 IGSF21 INPP4B INPP5J INPP5K INPPL1 IPO11 IPO7 IPO9 ITGA7 ITPK1 KATNB1 KCNAB2 KCTD10 KLHL22 LAGE3 LANCL3 LARS2 LGALS1 LGALSL LLGL1 LRP1 LRRC8B LRRC8D LTAP1 MAP3K10 MEPCE METAP1 MICAL1 MIPEP MOB4 MRPL17 MRPL48 MRPS16 MRPS30 MTOR MYH14 NAA38 NARS2 NAT10 NBEA NFKBIA NMRAL1 NPRL3 NSUN2 NUDT4 NUP160 NUP188 NUP205 NUP85 NUP93 OCRL PANK4 PC PCBP1 PCDHGC3 PCSK1N PDE4A PDIA6 PDPK1 PDXK PELP1 PFKL PFKP PHKA2 PHLPP1 PICK1 PIGT PIGX PIK3C3 PIN1 PIP4K2B PLEKHF2 PLPBP PNMA1 PPIL1 PPP2R1A PPP2R2A PPP4C PPP6R1 PPP6R2 PRKN PSMC5 PSMD13 PSMD2 PSMD4 PTK2B PTPRS RAB3GAP1 RABGGTB RANBP9 RANGRF RBMXL1 RBSN RCBTB1 RELCH RHBDF1 RMND5A RPS25 RPS6KA2 SAR1B SCFD1 SEC23A SEC24B SEC31A SELENOO SEPTIN5 SF3B5 SFN SHMT2 SIRAL1 SKIC2 SMAD4 SMU1 SNX15 SNX30 SORCS2 SPG21 SPTBN2 SSU72 STAMBPL1 STK38L STUB1 TBC1D17 TBC1D20 TBC1D23 TBCD TBCK TBXAS1 TFAM TGFBRAP1 THBS4 TIAM1 TICAM2 TIMM29 TJP1 TK2 TMED9 TMEM231 TMEM258 TNPO1 TNPO2 TRAPPC10 TRAPPC8 TRIM4 TRMT112 TSSC4 TTYH1 TTYH2 UBA5 UBE3C UBE4A UBL3 UBQLN1 UBQLN2 UBR2 UBR4 UFSP2 UNK USP11 USP24 USP32 USP9X VIPAS39 VMA21 VPS11 VPS16 VPS26C VPS52 WDR13 WDR18 WDTC1 XPO4 XRCC6 ZFAND2B ZYG11B

Column: ALZ-21-e14375-s003.xlsx-modules_PDD-M9_Metabolism_Protein_binding
Genes (600): A2M AAMP AASS ABCC5 ABHD14B ACAT2 ACO2 ACTN4 ACYP1 ADA ADAM17 ADD3 ADH5 ADIRF ADSL AFM AGO1 AGT AHCYL2 AHNAK AKAP19 AKR1A1 AKR1B1 ALB ALCAM ALDH1L1 ALDH6A1 ALDOA ALDOC ALOX5 AMER2 AMPD3 ANK2 ANLN ANP32A ANPEP ANXA11 ANXA3 ANXA4 APBA2 APIP APLP1 APOA2 APOL1 AQP4 ARFGAP3 ARHGDIA ARHGDIB ARK2N ARPC1B ARPC2 ASH2L ASL ATL3 ATP5MG BAG1 BCL2L2 BKGD BLOC1S2 BLVRA BNIP3L BOLA1 BORCS7 BTBD17 BTF3L4 BZW2 C15orf40 C3 C4A C7 CA1 CA3 CAB39L CACNA2D3 CACYBP CALB1 CALCOCO2 CAND1 CAPN2 CARS1 CAT CCAR1 CCDC12 CCDC124 CCDC25 CCDC86 CCDC9 CCNY CCT2 CCT5 CD14 CD2AP CD46 CD53 CD9 CDA CDADC1 CDC26 CDKN1B CETN2 CFB CFH CFI CFL1 CFL2 CHD3 CHD4 CHM CHMP1B CHMP2A CHMP4A CHMP6 CHORDC1 CKAP5 CLEC16A CLEC2L CLIP2 CLN5 CLTB CMC2 CNKSR3 CNOT3 CNTFR COMMD7 CP CPNE3 CPSF6 CPSF7 CSRP1 CSRP3 CST3 CSTA CSTF3 CTH CTSB CTSD CTSL CTSS CTTN CUL1 CYFIP1 CYGB CYRIB DAP DCTN5 DDAH1 DECR1 DEK DENR DEPTOR DHRS11 DHRS4 DNAJC17 DNAJC2 DNAJC8 DNER DNMT3A DOCK10 DPH5 DPP3 DPYSL2 DRAP1 DTD1 DUSP14 DYNC1LI2 DYNLL2 EBNA1BP2 ECI2 EEA1 EEF1D EEF1G EFHD1 EIF1AD EIF3J EIF4E EIF4EBP2 ELAVL3 ENDOG ENO1 ENO2 ENOPH1 ENSA ENY2 EOGT EPB41L2 EPB41L3 EPHA5 ERBIN ERP29 ESD ETFA ETFB EVI2A EZR FABP3 FABP5 FABP6 FABP7 FAM117B FAM131B FAM91A1 FBP1 FGF12 FKBP1A FKBP4 FRG1 FTO FUS GABARAPL2 GARS1 GATM GBP1 GBP2 GC GDI1 GDI2 GFAP GGCT GGH GGPS1 GLOD4 GLRX5 GLUD1 GMDS GMFB GMFG GNB1 GNPDA2 GOLGA1 GPALPP1 GPD1L GPHN GPX4 GRAMD4 GRIK3 GRPEL1 GSR GSTO1 H1-10 H2AZ1 HADH HADHA HAGHL HBA1 HCFC1 HDAC6 HDAC8 HDGF HDGFL3 HIBCH HID1 HMGB2 HMGB3 HMGCL HMGN2 HMGN3 HMGN5 HNMT HNRNPAB HOOK3 HSD17B4 HSDL2 HSP90B1 HSPA1A HSPA4 HSPA5 HSPA8 HSPA9 HSPB8 HSPD1 HSPE1 HSPH1 IAH1 IDH1 IDI1 IGFBP6 IL1RAP ILF3 IMPA1 INTS13 ITGA1 ITGAL ITGB3 ITPKB IWS1 JOSD1 KATNAL1 KAZN KCNJ10 KIF21A KLC2 KLHL3 KTN1 LAMA2 LAMC3 LARP1 LCN2 LHPP LIX1L LMNB1 LSM4 LSM7 LTA4H LXN LYPLA1 MACROD2 MAPDA MAPKAPK2 MAPT MARCKS MARK1 MAT2A MCF2L2 MDH1 MELTF MERTK METAP2 MIER1 MINDY3 MORF4L2 MSH2 MSL1 MSN MSRB2 MSRB3 MT2A MT3 MTAP MTARC1 MTR MTSS1 MTUS1 NAXE NCAM2 NECTIN2 NEDD8 NEFH NFIA NFIC NGFR NHSL1 NIPSNAP2 NLN NMI NOL7 NPC2 NRP1 NUDT15 NUDT5 NUP58 OARD1 OGFRL1 OLA1 ORM1 P4HB PA2G4 PACSIN1 PAICS PAIP1 PAIP2B PAK2 PALD1 PAPLN PAPSS2 PARD3B PARK7 PBDC1 PBRM1 PCNA PDCD5 PDCD6IP PDIA3 PDIA4 PDLIM5 PEA15 PEBP1 PFDN1 PFDN5 PFDN6 PFN2 PGK1 PGK2 PGM2 PHACTR3 PICALM PIGG PITHD1 PKIG PLBD2 PLRG1 PNPO POFUT2 POLR2M POLR3F POMGNT1 POP1 PPA1 PPA2 PPCS PPFIA1 PPIB PPIF PPP2CA PPP3R1 PRAM1 PREP PRKAB2 PRKRIP1 PROS1 PRPF40A PSMA2 PSMA3 PSMA4 PSMA6 PSMA7 PSMB7 PSMD14 PSMD3 PSME1 PSMG1 PTGDS PTGR1 PTPRZ1 PUDP PYGL PYM1 QARS1 RAB1A RAB21 RAB5B RAB7A RAB8A RAB8B RACK1 RAF1 RAMAC RAN RAPGEF6 RAVER1 RBCK1 RBM17 RCC2 RCSD1 RETREG1 RETREG3 RGS3 RHEB RICTOR RIDA RILPL1 RIMS2 RIOX2 RMDN3 RNASE4 RNF13 RNF146 RNF169 RNF25 RO60 ROBO1 RPS12 RPS27A RRAGA RSBN1L S100A1 S100A10 S100A16 S100A4 S100A9 SAMD9L SARS1 SASH1 SBDS SCN8A SCPEP1 SCRG1 SCRN3 SDHAF4 SEC24A SEC24C SEMA4B SEMA7A SEPTIN11 SEPTIN2 SERPINA7 SERPINB8 SERPINF1 SERPINF2 SERPINI1 SET SETD7 SF3A1 SF3A2 SH3BGRL SH3GL1 SHROOM2 SIRPA SKAP2 SLC16A3 SMARCA2 SNAP91 SNAPIN SNCA SNRPA SNRPD2 SNRPG SNRPN SPEN SPP1 SPRY2 SPRYD4 SPTA1 SPTAN1 SRA1 SREK1 SRP19 SRP72 SRR ST13 STAM STIP1 STMN1 STMN2 STRIP2 STX7 STXBP1 STXBP6 SUCLG2 SUGP1 SUOX SUPT5H SURF6 SYK SYNJ1 TACO1 TATDN1 TAX1BP3 TBC1D22B TCN2 TF TFG THEM6 THOC2 THYN1 TIGAR TIMP2 TIPRL TLE4 TMOD3 TNFRSF21 TNRC6B TOP2B TP53BP2 TPI1 TPR TPT1 TRIAP1 TRMT6 TRNT1 TSLIG2 TSNAX TSPAN5 TST TTC38 TTPAL TTR TTYH3 TXNL1 TYW5 U2AF2 UBASH3B UBE2K UBE2L3 UBE2M UBE4B UBFD1 UBL7 UBR5 UBXN1 UNC45A UNC80 VBP1 VPS37B VPS4B WARS1 WASHC2C WASL WBP2 WDR5 WDR55 WDR81 WIPF3 WWC1 XPNPEP1 ZC3H18 ZDHHC2 ZFR ZFYVE26 ZMAT2 ZMIZ1

Column: ALZ-21-e14375-s003.xlsx-modules_PDD-M10_Protein_binding
Genes (181): ACADVL ACAP2 ACO1 ACY1 ACYP2 ADISSP ADPRS AGA AHCYL1 AK2 AK3 AKR7A2 ALDH4A1 ALDH9A1 ANKS1A ANXA6 APEH ARID2 ATP2B4 ATP5MK BPGM C19orf25 C1R C2 CADM4 CAPS CAPZA1 CARHSP1 CCNK CCT8 CDH12 CHAMP1 CHMP5 CNDP2 COBL CPNE8 CREB1 CRK CRMP1 CRYL1 CRYM CSTB CTSZ CUL3 CYTH2 DAG1 DBNL DDB1 DDI2 DDR1 DENND3 DFFA DHX29 DIP2B DOCK2 DOCK5 DPYSL3 DPYSL4 DPYSL5 ECHDC1 EIF3B EIF3L ELMO1 ETF1 EXOSC7 FBXO7 FCHO2 FN3K FN3KRP FPGT FSCN1 FUCA2 GALK2 GALNT7 GAN GCLC GMPR2 GNG12 GNG7 GOT1 GSTZ1 HDDC2 HEBP1 HSPA6 HYPK IQGAP1 IRGQ ISOC1 ITGA2 JUND KHSRP KLC4 LAP3 LCMT1 LCP1 LGALS3BP LMNB2 LRP2 LSM8 MAPK1 MAPRE1 MATN2 MEMO1 MOCS2 MRE11 MTCL3 NAA25 NAE1 NAGA NDRG2 NFIB NHERF1 NOTCH1 NPEPPS NUDCD1 OSBP PACSIN3 PEPD PIKFYVE PIN4 PKM PNP POGLUT3 PPHLN1 PPM1B PPP5C PRKG1 PRR7 PSMA1 PSMB1 PSME2 PYGB QTRT2 RAB4A RBBP9 RBM12 RCC1 REXO2 RNH1 RNPEP RP2 RPL12 RSU1 SELENBP1 SEMA6A SEPSECS SERPINB6 SF3B6 SH3KBP1 SLC12A9 SMARCA5 SND1 SNRPA1 SNTB1 SPTAN1 SRM SRSF3 TAGLN3 TALDO1 TARS1 TBCE TBL1XR1 THBS2 THOP1 TKFC TKT TLN1 TPMT TRIM2 TTC9 TXNDC12 TXNRD1 UBAC2 UBE2V2 UFD1 UNC5C USP19 USP39 VCP VWA5A ZMYND11

Column: ALZ-21-e14375-s003.xlsx-modules_PDD-M11_Immune_system
Genes (340): ABCD3 ABI3 ABI3BP ACAA2 ACSS1 ACTR1B ADPRHL1 AHSA1 ALDH1L2 ANKRD44 ANP32E AP1G1 AP3B1 ARB2A ARID1B ARIH1 ARPC5 ARRB2 ATE1 ATG4C ATIC ATP6V1G2 BCAS2 BCKDHB BIN3 BMI1 BSN BUB3 C8A CAMKV CAPNS1 CASP1 CBX7 CCDC93 CCT3 CCT4 CCT7 CD5L CDC37L1 CDH11 CFAP298 CHID1 CIAPIN1 CIRBP CKB CMTR1 CNTNAP2 COMMD3 COPS2 CRIP2 CSAD CSE1L CSK CTCF CTNNBL1 CWF19L1 CYRIA CZIB DCPS DCTN2 DCTN6 DDX1 DIABLO DIS3L2 DNMT1 DSTN DTD2 DTX3L DUSP3 DYNLL1 EEF1A1 EEF1B2 EGLN1 EHD3 EIF5 ELAC2 ELOC EPS8 ETNPPL FAM76A FBXO3 FCER1G FCGR2A FERMT3 FGFR2 FLNB GEMIN8 GFPT1 GIMAP4 GLRX3 GNPTG GPI GPKOW GPNMB GPR37L1 GSPT1 HERC4 HLA-E HNRNPA2B1 HNRNPA3 HSP90AB1 HTATIP2 IGFBP4 IGFBP7 IL16 IL18 IMPACT IMPDH2 INPP5D IREB2 IRF2BP1 ITGA5 ITGAM ITIH3 KARS1 KBTBD2 KIF21B KIF2A KLC1 KLHL36 KPNB1 LANCL1 LMCD1 LPCAT2 LRP8 LRRC20 LRRC40 LRRC47 LRRFIP2 LSP1 LZTFL1 MAP2K1 MAP4K5 MBD3 MCRIP1 MDC1 MED22 MED29 METTL3 MICALL1 MNDA MORC2 MPDZ MPZL1 MRPS31 MRTO4 MSI2 MTHFD1 MTM1 MTREX MYL6 MYO1E NAA15 NAA35 NAA50 NAMPT NAP1L4 NCK1 NCK2 NCKAP1L NEK9 NES NHLRC2 NME7 NMNAT3 NMRK1 NONO NUDT9 NXT1 OLFML3 ORM2 OSBPL11 OSCP1 OTULIN PALLD PDE12 PDLIM4 PDS5A PEG10 PFDN4 PFKFB2 PGAM1 PGGT1B PHGDH PHPT1 PHYHD1 PHYHIPL PIH1D1 PIK3C2A PIK3R2 PLAA PLCL1 PLEKHM2 PLP1 PLP2 PLXNB2 PML PMM2 PNKP PPIP5K2 PPM1F PPME1 PPP2CB PPP2R5A PPP4R3A PREX1 PRKDC PRPF3 PRPF38A PRPF6 PSMC2 PSMC3 PSMD10 PSMD11 PSMD12 PSMD9 PTBP2 PTPN6 PWP1 RAB13 RABEPK RABGEF1 RAD21 RBM14 RBM26 RGS10 RHOA RIPK2 RNASET2 RNF114 RNF40 RPA1 RPAP3 RPRD1B RRM1 RRM2B RWDD1 SAE1 SAFB2 SAMHD1 SARNP SEC23B SEC24D SF3B1 SGCB SGCD SHMT1 SIPA1 SIRT2 SKIC8 SLC16A2 SLC25A6 SMARCD1 SMOC1 SMS SNX1 SNX11 SNX18 SNX9 SOS1 SPOCK1 SRGAP2 SRP54 SRP68 SSB STARD10 STOM SUSD2 SYNE3 TAF4 TAFA2 TAGLN2 TANK TATDN3 TBCB TBCC TENM2 TES TGM2 THOC1 THOC5 TLK2 TMBIM1 TMEM119 TMEM132E TMEM263 TMEM47 TMEM9 TNXB TOMM5 TPM1 TPP2 TRAFD1 TRIM9 TRIOBP TSLIG3B TSR2 TTBK1 TTL TWF2 TXNDC5 TXNDC9 TYROBP UBA2 UBA6 UBE2F UBE2H UBE2I UBE2L6 UBE2N UBE3A UCHL3 UMPS UROS USO1 USP14 USP4 USP47 USP7 UTRN VASP VAT1 VPS28 VSIG4 WASHC4 WASHC5 WDR1 WDR17 WFS1 WHAMM WLS XPC XRCC5 YARS1 ZFP91 ZFYVE19 ZHX2 ZNF428 ZNFX1 ZPR1

Column: ALZ-21-e14375-s003.xlsx-modules_PDD-M12_RNA_splicing
Genes (131): ABLIM3 ALDH18A1 ALDH3A2 AMIGO1 ANGEL2 AP1AR APC2 ARHGAP44 ARHGAP5 ARHGEF12 ARHGEF28 ATAD1 BMERB1 BRSK1 BTBD2 CEP68 CFAP418 CHCHD3 CLVS2 CNOT2 CNST CNTN4 COG4 COPZ1 COQ5 COX8A CPT1C CYP7B1 DAPK1 DDX3X DGKH DLAT DLST DNAJC10 DNAJC5 DTX3 EDC3 EPHA4 ERLEC1 FBXO44 FBXO6 FIG4 FOCAD FSD1L GABBR1 GABRA1 GDPD1 GLS2 GNA11 GRK5 HERC1 HSD17B7 IFIT2 JPH3 KIAA1191 KIAA1549 LIN7A LMTK1 LZTR1 MAGED4 MCM3AP METTL17 MGST3 MLH1 MORC3 MRPL13 MRPL27 MRPL28 MRPL46 MTHFR MTIF2 MTX2 NFS1 NME2 NUP37 PACS1 PDE4B PI4K2A PIK3R4 POLR2I PRAF2 PRAG1 PRORP PRPS2 PTK2 PTPMT1 PTPN5 PTPN9 RAPGEF5 RBM15 RELL2 RER1 RGS7BP RIOX1 RPL22 RPL7A RTCA SCAMP4 SCAMP5 SDK2 SEC23IP SERINC1 SH3BP5L SIPA1L1 SLC13A5 SLC2A13 SLC6A17 SLC9A1 SMIM12 SNRPD1 SNRPF SNUPN SPATS2 SPTB SRSF7 SV2C SYNGAP1 SYP TAP2 TBC1D9B TFRC TMED1 TMEM11 TOMM40L TPGS2 TRAPPC9 TSC22D1 UCKL1 WWP1 YES1 ZNF512

Column: ALZ-21-e14375-s003.xlsx-modules_PDD-M13_RNA_splicing
Genes (134): ACLY AP2M1 ARID1A ARID4B ARPIN BICD2 BROX CAMK2G CDC42SE2 CDC5L CFDP1 CHMP3 CHTOP CLMN CNBP CNOT7 COPS7B CPEB4 CRACDL CREBBP DCTN3 DDX18 DDX21 DDX23 DHX16 DLG5 EEPD1 EFEMP1 EFNB2 EIF3H ENDOD1 EVL EXOSC6 EXOSC8 F11R FAIM FKBPL FMN2 GAS7 GFAP GGA3 GLMN GMPS GORASP2 GPCPD1 HDAC1 HDAC4 HNRNPDL HNRNPL HPF1 HSPA1L IK ILKAP INPP5E IRAG2 IVNS1ABP JUP KDM1A KDSR KIF5C LEO1 LSM12 LSM14A LYAR MCMBP MLF1 MRC2 MTCL1 MTRR NAA10 NAP1L1 NAPEPLD NPRL2 NQO2 NUCLEOLIN OSBPL1A P2RY12 PARP1 PDZRN3 PHF3 PHF5A PIK3CA PIK3CB PLCB2 POLR2K PPIE PPP1R12B PPP1R8 PRKAR1A PSIP1 PTPRU RAB35 RBBP5 RBM5 RHOB RNF213 RNPS1 ROCK1 RSRC2 RTCB RTN4 SART1 SCG5 SCIN SF3A3 SF3B4 SGTA SMC1A SMC3 SMG6 SNRPC SOS2 SSRP1 STARD7 STX8 THSD7A TRMT5 UBE2R2 UBXN7 UEVLD VIRMA VPS72 WAC WASHC2A WBP11 WDR45 WTAP YWHAB YWHAQ ZEB2 ZFAND5 ZMYM3 ZNF24 ZNF512B

Column: ALZ-21-e14375-s003.xlsx-modules_PDD-M14_Unknown
Genes (180): AACS AARSD1 ABHD16A ACSBG1 ACSL3 ACTL6B AKAP10 ALG9 AP1M1 AP1S1 ASPHD2 ATP12A ATP13A1 ATP5F1A ATP7A ATPAF1 B2M BAALC C9orf72 CACNA1A CACNA1I CACNB4 CADPS CAMKK2 CELF5 CIAO2A CIAO2B CNPY2 CNTNAP5 COL14A1 COMTD1 COPE COX7A2 COXFA4L2 CRBN CUTA CYCS DCAF11 DCLK1 DDX28 DGKQ DPP8 EDC4 EPB41L3 ERO1A FAM162A FAM171A2 FBXO41 FBXW9 FCHO1 FIBP FLOT1 FOXK1 FRMD8 FRY FRYL GALNT17 GCN1 GDE1 GET4 GNB5 GPHRA GPR107 GSK3A GUCY1B1 HCN2 HHATL HSD17B8 HSDL1 HSPA12B HTR1B HYCC2 IDH3A IGF1R ILDR2 INA INPP4A JAGN1 KIAA1549L LETMD1 LIMS2 LMAN2 LMF2 LONP1 LRP4 LRRC8A MAP2K2 MAPK14 MDH2 MICAL3 MIGA1 MMS19 MROH1 MRPL37 MRPL4 MRPS14 MRPS34 MRPS6 MSRA MTMR9 MTX1 NAT14 NCEH1 NDUFAF7 NPTX1 NTRK2 OGN OLFM2 OVCA2 PANX1 PDE1B PDE8B PEX11B PHYHIP PIGU PIP5K1C PISD PJA1 PMPCA PNMA8A POLR3C PPP2R2C PRELP PRKRA PTDSS2 PTEN PTPRE PTRHD1 QRSL1 RAB15 RAB30 RALYL RAPGEF4 RIMBP2 RIPOR1 RPH3A RPL10A RPL19 RPL27 RPS20 RPS3 SACM1L SH2D3C SHISA7 SHPK SLAIN2 SLC60A1 SRCIN1 STS STT3B STXBP2 TAB1 TAP1 TCAF1 TIMM10B TIMM22 TMEM163 TMEM205 TMEM43 TMPPE TOMM34 TRAP1 TRMT11 TSC1 TSC22D2 TSFM TUBB TUBB4B TUFM TUSC2 UGP2 VPS18 VPS9D1 WDR26 WDR7 XKR4 XPO1 YIPF5 ZNF787 ZNRF2

Column: ALZ-21-e14375-s003.xlsx-modules_PDD-M15_Unknown
Genes (144): ABHD6 ACBD6 AGPAT4 AIP ANKRD28 AP4S1 ARHGEF18 ATP6V1A ATXN3 AVL9 B4GALNT1 C17orf75 CACUL1 CAPN7 CCM2 CDK5 CHERP CHN1 CMPK2 CNNM1 COPA COPB1 COPG1 COPG2 CORO2A CSDE1 CSNK2A2 CUL4B CYLD DNASE2 DNM3 DOCK7 DRG1 DYNLT3 ECM1 EFL1 EIF4G2 EIPR1 ELOB EVI5L EXD2 EXOC4 EXOC5 FAM120B FBXO21 FHIP2A FLRT3 FSD1 GDAP1L1 GPC5 GRIN1 HDHD3 HDLBP HLA-A HMGCS1 HMOX2 HNRNPA0 HNRNPLL HNRNPUL1 HNRNPUL2 HSPA13 IFI16 IQSEC1 KIFBP LARS1 LOC102724594 LRRC4B LRRC7 LRRTM2 MAD1L1 MAEA MAN1A2 MAPK8IP3 MARS1 MOB2 MTMR1 MTMR6 MTMR7 MYBBP1A MYD88 NEU3 NF1 NFKB1 NICOL1 NOP56 NRBP1 NRIP2 OGT PCIF1 PHLPP2 PIP4K2C PITPNM1 PLA2G15 PLXNB1 PNMA8B PPFIA3 PPFIA4 PPIP5K1 PPP2R5D PRKCB PRPF31 PRR36 PTGES3 PTP4A2 PTPN23 QRICH1 RAB3GAP2 RAP1GAP2 RASA4 RCAN1 RCHY1 RIC8A RPRD1A RPS15A RPS6KA5 RPS6KC1 RUVBL1 SGSM1 SLC6A1 SMCHD1 SMG8 SNX4 SPTLC1 SPTLC2 SRGAP3 STRN4 TERF2IP TRAF6 TRIM25 TRIM28 TRIM36 TTC39C TTLL12 TYRO3 UBR1 UBR3 UNC13A USP10 VPS33A VPS33B VPS50 VPS53 VPS8 VTI1B

Column: ALZ-21-e14375-s003.xlsx-modules_PDD-M16_Unknown
Genes (93): ABHD11 AGAP1 AP2A2 ARG2 ARHGEF10L ARPC3 ASAH1 BBLN BCL2L1 BRI3BP C6orf136 CADM1 CD248 CDIPT CDK17 CNOT1 CNTN5 COX6B1 CSTF2T DAD1 DDX17 DDX19A DENND11 DNLZ EMC2 FAAH FEZ1 GABBR2 GDPGP1 GOSR2 GPAA1 HAPLN4 ITPA LINGO2 LRFN2 LRRC14 LRSAM1 MAIP1 MBLAC2 MEN1 MLST8 MON1B MON2 MT-CO3 NCALD NCSTN NDUFV1 NLRX1 NMT2 NPC1 NT5DC2 NUBP2 NUDT19 PEX16 PGS1 PHAF1 PIGS PKP2 PLD3 PNKD PPWD1 QPRT RAB9B RABAC1 RANBP6 RPL15 RTN4RL2 SARS2 SCP2 SDHAF2 SEC61A1 SERPINH1 SFT2D2 SLC22A17 SLC25A11 SLC25A19 SLC4A10 SLC6A6 SLC9B2 SRXN1 ST8SIA3 STK32C STX16 TARS2 TCIRG1 TCP11L1 TMEM160 TMSB10 TNK2 TOMM22 TPRG1L TRMT2A UGGT1

Column: ALZ-21-e14375-s003.xlsx-modules_PDD-M17_Blood
Genes (58): AHSG ANKRD17 AP3D1 APOA1 APOH ARHGAP32 ARMCX2 C9 CHMP1A CMIP CNTN3 CPD CPE CRABP2 DCUN1D5 DLG2 EMILIN2 F9 FAM171B FXN GPRASP1 IDNK ITIH1 ITIH5 JAM2 KGD4 KLKB1 KPNA4 MTHFD2L MYCBP MYOM2 NHEJ1 NTNG1 NUMBL PDXDC1 PLG PPP6C RGS19 RMDN1 RTN4R SCG3 SELENOF SLC4A2 SORCS3 STAU1 STOML2 TIMCC TMOD1 TNIP1 TUT7 UBXN2B VARS1 VASN VAT1L VPS26A XIAP XXYLT1 ZNF622

Column: ALZ-21-e14375-s003.xlsx-modules_PDD-M18_Metabolism
Genes (115): AAMDC ACTR10 AGO3 AHCY AIF1L ALDH1A1 ARL3 ARPP21 ASCC1 ASPA ATOX1 BAG3 BCAS1 BDH2 BRINP2 BZW1 C19orf53 C6 CAB39 CAPG CAPZB CBFB CD38 CD44 CDH4 CLIC4 CLPP CMAS CMBL CPQ CPS1 CRYAB CTSH DCTD DDT DVL1 EDF1 ELOF1 EPM2A ERMN EXOSC9 FAM107B FAM114A1 FERMT2 FHIT FLNC FNTA FOLH1 GALM GCHFR GFUS GLO1 GLTP GM2A GNAS GNPDA1 GPD1 GSN GSTM3 GUSB HAGH HMBS HSP90AA1 HSPA2 JCHAIN LSM2 LZIC MBD2 MCAM MCFD2 MVB12B NENF NPEPL1 NUP54 NUTF2 PADI2 PAPSS1 PCMT1 PDE6D PDLIM3 PFN1 PGAM2 PGD PHF6 PLPPR3 PLS3 PPP1R1C PRDX1 PRDX3 PRDX6 PRMT1 PRTFDC1 PTPRD QDPR RAB34 RBP7 S100A11 S100A13 S100A6 S100B SAP30BP SERPINA1 SERPINA3 SERPINB1 SERPING1 SNRNP70 SORD SPR TPPP3 UGDH URI1 VAMP3 VCAN ZNF207 ZYX

Column: ALZ-21-e14375-s003.xlsx-modules_PDD-M19_Metabolism
Genes (96): ACADS ACY3 ADK ADSS1 AMER2 APEX1 ATG7 ATP1B1 BBOX1 BID BOLA2 BSDC1 C2CD2 CARM1 CCDC50 CD109 CDH2 CEP41 CORO1B CPNE1 CTPS2 CUL4A CYTH1 DCUN1D1 DERA DPP9 ECH1 EEF2 EIF2S1 EIF3I ELOA ENPP4 ERI3 FAH FBLN1 GALC GSTP1 GTF2F2 HARS1 HEXA IGSF1 INPP1 KHK KYAT1 L3HYPDH LACTB2 MANBA MAPK3 MEGF10 MESD MOB1B MOXD1 MPHOSPH8 MPI MTA2 NAGLU NANS NARS1 NIPSNAP3A NPLOC4 NUDT1 NUDT12 NUDT3 OBSL1 OGA PAAF1 PAPOLA PLXDC2 PLXNB3 PPAT PPP1R7 PRDX4 PSPC1 PTGR2 PUF60 PXK PYCARD RBP1 RGN RNASE1 RNF7 RPE SAMD12 SAT2 SCRN1 SERPINB9 SFPQ SNTA1 SNX6 TBC1D12 TNC UBA1 UBE2O UFC1 UFM1 WWC3
